Gene lists read by software from the paper's tables and supplementary files (Rummagene). Names were converted to human gene symbols, whatever the organism studied; row order is not kept.

Genes (55): CD40 TNFSF4 NEFL MME MASP1 IL6 CMKLR1 MAF BST2 IL1R1 CXCL14 LRRN3 IL6R PPARG KIT IL15 DPP4 IL32 CD200 ICAM1 TNFRSF14 IL1B IL1A ULBP2 PSMB9 IL13RA2 CASP1 NFATC2 SPP1 CXCL3 CXCL12 UPP1 CD9 TNFAIP3 COLEC12 TNFRSF1B CXCL6 A2M IL7R VCAM1 THBD CXCL1 CD83 CFI TGFB2 IL17RB CXCL8 CXCL2 ITGB2 IFIT2 EGR2 IL11 C2 OAS3 CFD
Column: 11658_2022_351_MOESM4_ESM.docx-0-Gene
Caption: gene expression analysis identified 29 genes that were upregulated (logFC > 1, i.e., ITGB2, TNFSF**4**)  Additional file 4: Table S3. nCounter PanCancer Immune Profiling panel analysis of gene expression in α-SMAhigh vs. α-SMAlow isolated CAFs, genes with logFC > 1 were considered upregulated, genes with logFC < -1 were considered downregulated. Table S4. nCounter PanCancer Immune Profiling panel analysis of gene expression in α-SMAhigh vs. α-SMAlow lumBC patients. Genes with logFC > 1 were considered upregulated. genes with logFC < -1 were considered downregulated

Genes (6): IL6 UPP1 SPP1 MS4A1 REL CMA1
Column: 11658_2022_351_MOESM4_ESM.docx-1-Gene

Paper: PMC9188043
